Gene lists read by software from the paper's tables and supplementary files (Rummagene). Names were converted to human gene symbols, whatever the organism studied; row order is not kept.

Genes (29): HMGCS2 TRAP1 SQOR MAVS NDUFB7 MRPS18C PANK2 ECI2 NUDT19 IMMT PABPC1L CLPP CRLS1 COX5A L2HGDH CLPB MRPS27 FH MTIF3 GRSF1 ODAD2 CPS1 PARL MIMS1 ACAD10 SFXN1 IMMP2L MRPL35 BCL2
Column: v1.xml-Table_2-Gene_name

Genes (9): MT-CO3 MT-CO1 MT-ND5 MT-ND3 MT-ND6 MT-ND4 MT-ND2 MT-CYB MT-ND1
Column: v1.xml-Table_4-Unnamed_2

Paper: PMC5660917
